Paper: PMC11162011
Source: Rummagene, which extracts columns of genes from supplementary tables. Genes are given as human symbols even where the study used another organism, and not in the table's order.

Column: 12903_2024_Article_4444.nxml-Table_1-Gene
Genes (7): ABCA4 ADGRA1 IL17D RORA SLC23A2 SYNPR TMEM132D
